Paper: PMC9102939
Source: Rummagene, which extracts columns of genes from supplementary tables. Genes are given as human symbols even where the study used another organism, and not in the table's order.

Column: 12967_2022_3423_MOESM1_ESM.docx-0-Gene
Caption: noted that 3D scores never clustered together with 2D scores. Detailed bar plots for **1**  Additional file 1: Figure S1. 5FU dose response. Figure S2. WNT/β-catenin signaling pathway target genes. Table S1. Primer sequences for qPCR. Table S2. Clinical characteristics from consecutive patients operated for colorectal cancer. Table S3A. Spearman’s correlation coefficients of gene expression values in untreated and 5FU-treated PDS. Table S3B. p-values for Spearman’s correlation of gene expression in untreated and 5FU-treated PDS. Table S4A. Spearman’s correlation coefficients of 5FU fingerprint. Table S4B. p-values for Spearman’s correlation of 5FU gene expression fingerprint. Table S5. Univariate analysis modeling DFS using 5FU gene expression fingerprint data. Table S6. Univariate analysis modeling DFS using gene expression data in untreated PDS
Genes (15): KRT8 CCNB1 LEF1 ID1 CCNA2 CDH1 POU5F1 CCNB2 NANOG CD24 AXIN2 EPCAM MKI67 SNAI1 FOSL1

Column: 12967_2022_3423_MOESM1_ESM.docx-2-Unnamed_1; 12967_2022_3423_MOESM1_ESM.docx-2-untreated_pds; 12967_2022_3423_MOESM1_ESM.docx-3-Unnamed_1; 12967_2022_3423_MOESM1_ESM.docx-3-untreated_pds; 12967_2022_3423_MOESM1_ESM.docx-4-Unnamed_1; and 5 more
Genes (12): SNAI1 ID1 EPCAM CCNB2 CCNA2 POU5F1 FOSL1 CCNB1 MKI67 CDH1 KRT8 NANOG
